Gene lists read by software from the paper's tables and supplementary files (Rummagene). Names were converted to human gene symbols, whatever the organism studied; row order is not kept.

Genes (21): AURKC CDKN1A CCNG2 CCNB1 CDC25B PTTG2 CCNB3 MYC GINS4 PTTG1IP AURKB STAG3 TENT4A CCNE1 PTMS AURKA GINS3 UHRF1 UHRF2 PTTG1 CCNA1
Column: 10815_2009_Article_9306.nxml--Gene_symbol
Caption: fibroblasts, human iPS cells [13], and two human ES cell lines, H9 and hES0 [1**2**]  Gene elements elevated on 8-cell arraysCell cycle gene elementsAURKAAURKBAURKCCCNA1CCNB1CCNB3CCNE1CCNG2CDC25BCDKN1AMYCUHRF1UHRF2Chromosome duplication gene elementsGINS3GINS4POLSPTMSPTTG1PTTG1IPPTTG2PTTG3STAG3STAG3L3

Paper: PMC2682187
